Gene lists read by software from the paper's tables and supplementary files (Rummagene). Names were converted to human gene symbols, whatever the organism studied; row order is not kept.

Genes (309): G0S2, H4C1, MNS1, CAMK2B, OR1F1, CXCL3, PRR7, ATP4A, TBX4, CHRNA1, PSG6, ORM1, LHX1, MEPE, CPSF1, PHOX2A, CPLX2, GJD2, CDHR2, CPNE7, MYF5, GNG13, RNF186, SOX1, FOXJ1, TFDP3, RNF208, ANP32D, AP3B2, SLC4A1, MYH6, F13B, KRTAP1-1, QPCTL, SLC12A5, LYL1, KIF5A, APOA4, DAGLA, NEUROG1, SPP2, BMP15, RNASE2, PLK1, PAX7, GJA8, PSG11, TAS2R3, NPPB, BFSP2, COL19A1, IRGC, CHD5, HRG, GRIK2, LGSN, UPK3A, SYNGR4, KCNA4, CRISP2, CNGA3, TSSK1B, HLX, SEMG2, OR10H3, CYP11B2, HTR1D, PNLIPRP1, ARC, SLC10A2, MSLN, KRT12, ALLC, GSG1, BRDT, NMUR1, SLC2A6, MSH4, RNF32, SLC25A21, CSDC2, MYO1A, FZD9, ZNF154, FAM153A, SERPINA4, CD80, AQP2, MTNR1A, KCNA10, PC, APOF, CCK, CHGA, MYH7B, SPINK4, SLC17A2, CST5, SLC26A4, GP1BA, CRYGB, VNN2, BFSP1, TMC7, OR1D5, ABCG5, FOXA1, HNF4G, HNF1B, HTR1B, SRY, CST1, IFNB1, INSM1, KRTAP1-3, GPR50, PLA2G2F, GPR6, NDST4, ST8SIA3, RASL10A, AVPR1B, FABP2, MVD, RHBDL1, PRPS1L1, PEX5L, GPR75, VGF, SYT2, GPR15, LDHC, DOC2B, SLC22A11, TMEM132A, TFF2, C4BPA, AGRP, GPC5, ABCC8, CCDC106, SLC9A3, GAD2, SLC28A1, CAMKV, INCENP, IL2, GCNT3, KRTAP5-9, ACSBG2, VN1R1, SHBG, IL10, DDX25, GJB1, ADAM7, OSGIN1, GUCY2C, PSG2, IFNG, ADAMTS20, CSF3, HBZ, FGF17, RAD54L, SPTA1, KLF1, SFRP5, SNAPC2, C4BPB, MYH13, C1QL1, IL21, WFDC2, CYLC2, GCNT4, SIGLEC9, H1-4, WNT8B, TFF1, NPHS2, ADARB2, PRSS22, FGB, ACTL8, MMP1, MOCS3, FICD, IFNW1, PTTG2, CLDN3, TERT, INSL4, ART4, ABCD2, CACNG4, FABP1, DRD5, TLX3, POU3F4, PPP4R4, NR1I2, CCR9, CCR10, EPX, EPO, TULP1, ACTL6B, HTN1, RAB17, ETNK2, F2, CCNP, S100G, CHGB, MADCAM1, KRT3, MAGEA11, KLRC4, MTTP, NKX3-1, F9, ZNF804A, HNF1A, KRT33B, PPEF2, MAGEC2, CXCL6, MIA2, CYSLTR2, KRT76, CEBPE, GNG3, ZNF280A, SERPINF2, MT3, SULT1B1, RTEL1, H2BC11, CRISP1, PRSS50, NUBP2, F2RL3, MARK2, NEU2, PMFBP1, PBLD, ADCY8, SAGE1, GCM1, CHST5, LONRF3, TAS2R10, DNMT3L, CENPA, RRH, CYP2C19, ATOH1, HTR2C, ULBP1, MC2R, MMP12, DDX3Y, BHMT, HGFAC, CARTPT, ERC2, AFP, SCGN, NCAN, CLPS, TRIM15, EPS8L3, CRYBB3, DLL3, CDKL5, MYH4, FKBP6, ALPG, MAGEA4, FGF16, CAPN9, CYP7A1, CCDC87, PGK2, FOXA2, NLGN4Y, SLC22A7, MMP20, APOC3, ABHD8, PROP1, OR1A1, CHST8, CST2, ZNF480, SLC4A10, NTSR1, RAX, ELANE, LRRC31, CEACAM4, SULT2A1, NF1, PRDM13, ZIC3, IZUMO4, DMBT1, MS4A3
Column: 12920_2021_1087_MOESM3_ESM.csv--Target
Caption: correlations between miRNAs and TFs using miRnet tool for DEGs. The miRNA-DEGs network contained **3**  Additional file 3. miR-target interaction

Genes (251): EWSR1, STAT6, TBPL1, NCOR1, POU2F1, SPDEF, COP1, FOXM1, PGR, ENO1, DNMT3A, XBP1, TFAP4, NCOA4, MSX2, NFYB, FOXP2, KAT5, FOXA1, NFATC2, TAL1, USF1, NF1, ID2, MYCN, TBX21, HDAC11, ZNF410, HOXA10, JUN, LEF1, NCOA1, TWIST2, SP3, NCOA3, SOX2, IRF7, NPAS3, SPI1, ESR1, HIF1A, NFKB1, HDAC1, ETV3, FLI1, FOXP3, ZFP36, GFI1, HDAC4, MZF1, FOSL1, SF1, ATF2, ZHX2, MBD2, SMAD2, RUNX1, CTCF, FOXO1, GATA6, NR3C1, IRF3, CITED2, GATA2, PPARGC1A, SREBF2, JARID2, ATF3, HDAC3, NFYA, MAZ, MAFA, ATF1, APEX1, GATA4, NR5A2, TFAP2A, NFIB, JUND, HDAC7, TEF, MSX1, PHOX2A, BRCA1, ILF2, IRF2, HMGB2, RORC, E2F3, TRERF1, AIP, NFIC, EOMES, POU1F1, EGR2, FOXK2, STAT3, NR5A1, FOSL2, PITX2, NR2F1, KCNIP3, SOX10, MYB, NFATC3, HOXA7, SOX4, HSF1, YY1, POU5F1, SHOX2, GATA1, HNF4A, SNAI1, STAT5B, SNAI2, NELFB, PIAS1, EGR1, NANOG, TFAP2B, ZNF24, MYC, CEBPB, ATF4, TOB1, KLF6, NR1H4, MEN1, MEIS1, DR1, USF2, SHOX, RFX1, HMGA1, ERG, PAX5, ILF3, FOXI1, PROX1, MAF, FOS, NR2F6, NFYC, MAX, E2F6, SMAD3, ZIC3, RUNX2, MTA1, MECP2, NAB1, MXD1, GLI2, SIRT2, MSC, ING1, KLF2, NFKBIA, MED1, PARP1, LMX1B, CDX2, HNF1A, PBX1, NFATC1, SFPQ, NKX2-5, STAT5A, ANKRD1, MEF2C, E2F1, ZNF148, PDX1, NCOR2, POU2F2, TBX5, BCL6, TWIST1, TFCP2, RELA, DEAF1, AHR, HAND2, WT1, LMO2, MTF1, HMGN1, FOXA2, NFKBIB, PAX6, ETS1, TBP, TEAD1, ESRRG, PPARG, CEBPA, AR, HES1, ETS2, E2F4, POU3F2, RFX5, HNF4G, ETV4, ESR2, TP73, HOXA1, TP53, GCM2, SATB1, BMI1, CREM, CTNNB1, BACH1, SIRT1, SMAD4, PHOX2B, AIRE, REL, NR4A2, STAT1, ZFHX3, TGIF1, PML, CREB1, PITX1, ELK3, FOXF1, VDR, HES6, CREBBP, NFIL3, BTF3, PPARA, BACH2, ARNT, NR0B2, REST, RXRA, GATA3, DNMT1, EP300, SP1, NR1I2, NR4A1, IRF1, NKX2-2, DBP, IRF8, STAT4
Column: 12920_2021_1087_MOESM4_ESM.csv--ID
Caption: correlations between miRNAs and TFs using miRnet tool for DEGs. The miRNA-DEGs network contained 3**4**  Additional file 4. TF-target interatction

Genes (132): CARTPT, DLK1, CLDN3, TLX2, CDKL5, CHAT, APOA4, NKX2-1, TDRD1, ELANE, GCM1, AFP, CYP11B1, MMP12, FGF16, CHGA, NPY, GH2, ADARB2, NEUROG3, FOXA2, NPPB, CEBPE, LDHC, CHST4, MTTP, FGF4, F9, APOBR, CHRNA1, PLK1, ETNK2, HBZ, CCK, IL10, RAG2, TERT, LYL1, ABCB11, NKX3-1, SLC22A8, FGB, SOX14, G0S2, ACR, MADCAM1, PRM1, SOX1, DRD1, BHMT, FABP1, LHX3, CRYGB, SLC26A4, ADH1A, APOC3, PC, IL13, IL5, IL21, MMP20, GAST, IL17A, INSM1, IL2, NF1, GJB1, SLC10A2, HLX, ABCG5, SNCB, HSD3B2, HTR1A, FOXA1, PADI3, ULBP1, APOA1, PHOX2A, IFNG, FABP2, WFDC2, C4BPB, EPO, CYP2C8, NR0B1, MMP17, SULT2A1, MYOG, OSM, SRY, SFRP5, TFF2, CHGB, CYP2C19, SOX3, GJD2, SHBG, SLC9A3, MC2R, CRISP1, MYH6, CYP11B2, CST5, KLF1, SPINK4, VGF, GUCY2C, NR1I2, TFF1, MMP1, SLC6A3, GFI1B, IL12RB2, HK3, FGF21, GP1BA, HPSE2, IFNB1, HSD3B1, NPPA, CYP7A1, HNF1A, PRSS50, PTH, KRT12, MSLN, NPHS2, REN, GCK, CD80, RNASE2, TBX4
Column: 12920_2021_1087_MOESM4_ESM.csv--Target
Caption: correlations between miRNAs and TFs using miRnet tool for DEGs. The miRNA-DEGs network contained 3**4**  Additional file 4. TF-target interatction

Paper: PMC8487518
